Paper: PMC11185754 (part 2 of 5)
Gene lists read by software from the paper's tables and supplementary files (Rummagene). Names were converted to human gene symbols, whatever the organism studied; row order is not kept.

Column: media-1.xlsx-6_Huh7_Batch_HBSS-GeneID
Genes (1017): AAAS, AARS1, AASDHPPT, ABCA10, ABCB7, ABCF1, ABHD4, ABHD5, ACAA1, ACAA2, ACACB, ACAD10, ACAD11, ACAD8, ACAD9, ACADL, ACADM, ACADS, ACADSB, ACADVL, ACAT1, ACAT2, ACHE, ACLY, ACOT1, ACOT11, ACOT12, ACOT13, ACOT2, ACOT4, ACOT6, ACOT7, ACOT8, ACOT9, ACOX1, ACOX2, ACOX3, ACOXL, ACP6, ACSBG1, ACSBG2, ACSF2, ACSF3, ACSL1, ACSL3, ACSL4, ACSL5, ACSL6, ACSM1, ACSM2A, ACSM2B, ACSM3, ACSM4, ACSM5, ACSS1, ACSS2, ACSS3, ACTG1, ACTR1A, ADAM30, ADIG, AFG3L2, AGBL2, AGK, AGPAT1, AGPAT2, AGPAT3, AGPAT4, AGPAT5, AHCY, AIFM2, AKAP1, AKT2, AKT3, ALDH3B2, ALDOA, ALG10, ALG3, ALOX15, AMY1B, ANXA1, ANXA11, ANXA2, ANXA2R, ANXA7, AP2S1, AP3M2, APAF1, API5, APOA1, APOA2, APOA4, APOA5, APOB, APOBR, APOC1, APOC2, APOC3, APOC4, APOE, APOF, APOH, APOL1, APOM, APOO, APOOL, AQP7, ARF1, ARF4, ARF5, ARFGAP1, ARFGEF2, ARHGAP15, ARHGAP21, ARHGEF25, ARIH2, ARL1, ARL8A, ARMC5, ARMH1, ARPC3, ASB4, ASPDH, ATE1, ATG2A, ATG2B, ATP23, ATP5F1B, ATP6V0A1, ATP6V0C, ATP6V1B2, ATP6V1F, ATPAF2, AUP1, AURKB, AZGP1, BAG2, BAG3, BAG5, BARD1, BAX, BCAN, BCAP31, BCAS4, BCL2L14, BEND3, BLMH, BRD2, BRD4, BRIX1, BSCL2, BUB1B, C11orf96, C18orf21, C18orf32, C1RL, CACFD1, CALM1, CALR, CAPZA3, CASP14, CASQ1, CAV1, CAV2, CAVIN1, CCDC32, CCDC42, CCT3, CCT4, CD36, CDAN1, CDC42, CDC73, CDK14, CDK5RAP3, CDK7, CDS1, CEBPA, CEL, CEP97, CETP, CFL1, CHEK1, CHGA, CHKA, CHKB, CHMP4C, CHP1, CHPT1, CIDEA, CIDEB, CIDEC, CKAP4, CLCC1, CLCF1, CLDN11, CLEC6A, CLPTM1L, CMTR1, COA3, COASY, COPA, COPS3, COPS5, COX5A, COX6A1, COX7C, CPSF1, CPT1A, CPT1B, CPT1C, CRACR2A, CSK, CSNK1A1, CSTB, CTDNEP1, CTDP1, CTDSPL2, CTNNBL1, CYB5R3, CYCS, CYP19A1, CYP3A5, DAD1, DAGLA, DAGLB, DAO, DBNDD2, DCAF1, DCTN6, DDB1, DDX39B, DDX49, DDX60L, DECR1, DECR2, DEFB123, DEFB131A, DEPDC5, DGAT1, DGAT2, DGKA, DGKB, DGKD, DGKE, DGKG, DGKH, DGKI, DGKQ, DGKZ, DHCR7, DHDDS, DHPS, DHRS1, DHRS3, DHX36, DLST, DMAC1, DNAJC22, DNAJC9, DOK4, DRAM2, DRD4, DSP, DUSP7, DYNLT5, EBLN1, ECH1, ECHDC1, ECHDC2, ECHDC3, ECHS1, ECI1, ECI2, EDEM3, EEF1A1, EFCAB14, EFL1, EHD1, EHHADH, EIF2B1, EIF6, ELMOD2, ELOB, ELOVL1, ELOVL2, ELOVL3, ELOVL4, ELOVL5, ELOVL6, ELOVL7, ELP1, ELP3, EMC3, EMC7, ENTR1, EP300, EPHX4, ETFA, ETFB, ETFDH, EXOC3, F2RL1, FABP1, FABP12, FABP2, FABP3, FABP4, FABP6, FABP7, FABP9, FADS1, FADS2, FADS3, FADS6, FAF2, FAM114A1, FAM177A1, FAR1, FAR2, FARS2, FARSA, FASN, FBXL2, FBXW11, FBXW7, FBXW9, FDFT1, FDPS, FDX1, FFAR1, FGF21, FIG4, FITM1, FITM2, FLVCR1, FMO4, FNTB, FOLH1, FOXA3, FOXO1, FOXRED2, G0S2, GAL3ST4, GALNT12, GAPDH, GATD3, GCSH, GDF9, GDPD1, GGA3, GIMAP2, GIMAP7, GJB2, GK, GK2, GK5, GNL3L, GOLGA7, GPAT2, GPAT3, GPAT4, GPN2, GPR22, GPR61, GPSM2, GSPT1, GTF2F2, GTPBP6, H1-10, H2BC1, H2BC4, H4C16, HACD2, HADH, HARS2, HAUS4, HAUS8, HBG2, HCST, HIGD1C, HILPDA, HLCS, HMGCR, HMGCS1, HMGCS2, HNRNPM, HSD17B11, HSD17B12, HSD17B13, HSD17B4, HSD17B7, HSD3B7, HSDL1, HSP90AB1, HSPA4L, HSPA8, HTATIP2, IFTAP, IL12RB2, IL17B, IL23R, IL26, IL32, IL37, IL4R, IMPDH2, ING2, INPP5K, INSIG1, INSIG2, INTS4, INTS6, INTS6L, INTS8, INTS9, IRAK1, IRS1, JMJD4, JOSD2, JSRP1, JUP, KAT2A, KAT2B, KAT5, KAT8, KATNA1, KATNAL2, KCNK15, KDELR1, KDM2A, KIAA1328, KIF16B, KLHL18, KLHL2, KLHL25, KMT2D, KPNA2, KRT3, KRTAP13-3, LAS1L, LASP1, LCAT, LCN2, LDAF1, LDAH, LDHA, LDLR, LIG3, LIPA, LIPC, LIPE, LIPF, LIPG, LIPH, LIPI, LIPJ, LIPK, LIPM, LIPN, LMLN, LORICRIN, LOXL1, LPCAT1, LPCAT2, LPCAT3, LPCAT4, LPIN1, LPIN2, LPIN3, LPL, LRBA, LRFN3, LRRC28, LSM12, LSR, LSS, LYZ, LYZL4, MAD2L1, MAGEA4, MAGEC2, MAIP1, MAK16, MANEAL, MAP1B, MAPK1IP1L, MAPKAP1, MARCHF6, MARS2, MASTL, MAT2A, MATN1, MBOAT1, MBOAT2, MBOAT4, MBOAT7, MBTPS1, MBTPS2, MCAT, MECR, MED1, MED17, METTL17, METTL21A, METTL9, MFAP1, MFN2, MGLL, MICAL2, MIEF1, MIX23, MLX, MLXIP, MLYCD, MMUT, MOB4, MOGAT1, MOGAT2, MOGAT3, MPC1, MPC2, MRPL39, MRPL58, MRPS11, MSL1, MSL2, MT1A, MTERF1, MTNAP1, MTPAP, MTRFR, MTTP, MVD, MVK, MYH1, MYL12A, MYO9B, NAA30, NAA40, NAPA, NBAS, NBPF3, NCBP1, NCEH1, NCKAP1, NDE1, NDN, NDST4, NDUFAF7, NDUFB10, NDUFB6, NDUFC2, NFATC2IP, NFKBID, NFYB, NGB, NGLY1, NHP2, NLE1, NLRC5, NOP58, NPC1, NPC1L1, NPC2, NPIPA8, NPIPA9, NRAS, NSDHL, NSUN4, NUBP1, NUP153, NUP155, NUP88, NUS1, OARD1, OLAH, OPA1, OPA3, OR4A47, OR7G2, OSBP2, OSBPL5, OXA1L, OXR1, OXSM, P4HTM, PARD6B, PARK7, PARVG, PC, PCCA, PCCB, PCDHA1, PCTP, PCYT1A, PCYT1B, PCYT2, PDCD7, PDHA1, PDHB, PDK2, PDSS2, PECR, PEX13, PHB2, PHF13, PITPNB, PKMYT1, PLA1A, PLA2G10, PLA2G12A, PLA2G12B, PLA2G15, PLA2G1B, PLA2G2A, PLA2G2C, PLA2G2D, PLA2G2E, PLA2G2F, PLA2G3, PLA2G4A, PLA2G4B, PLA2G4C, PLA2G4D, PLA2G4E, PLA2G4F, PLA2G5, PLA2G6, PLA2G7, PLAAT3, PLB1, PLCB1, PLCB2, PLCB3, PLCB4, PLCD1, PLCD3, PLCD4, PLCE1, PLCG1, PLCG2, PLCH1, PLCH2, PLCL1, PLCL2, PLCXD1, PLCXD2, PLCXD3, PLCZ1, PLD1, PLD2, PLD3, PLD4, PLD5, PLD6, PLIN1, PLIN2, PLIN3, PLIN4, PLIN5, PLK4, PLPPR5, PLTP, PMM2, PNLIPRP1, PNLIPRP3, PNO1, PNPLA1, PNPLA2, PNPLA3, PNPLA5, PNPLA7, PNPLA8, POLE2, POLG2, POLR1A, POLR1B, POLR1G, POLR2F, POLR2L, POLR3C, POP4, PPARA, PPARD, PPARG, PPID, PPIL2, PPP1CA, PPP6C, PPWD1, PRDM10, PRDX1, PRDX2, PRKDC, PRPF19, PRPF40A, PRPS1, PRR11, PRR14, PRR16, PSMA5, PSMA7, PSMB4, PSMB5, PSMC4, PSMC6, PSMD12, PSMD4, PSMD6, PSMD9, PSMG1, PTCH2, PTGFRN, PTGS2, PTK6, PTPA, PTPN23, PWP2, RAB10, RAB11A, RAB11B, RAB12, RAB13, RAB14, RAB15, RAB18, RAB1A, RAB1B, RAB21, RAB27A, RAB2A, RAB2B, RAB32, RAB33B, RAB34, RAB39A, RAB3B, RAB3D, RAB3GAP1, RAB3GAP2, RAB42, RAB43, RAB5A, RAB5B, RAB5C, RAB6A, RAB6B, RAB7A, RAB8A, RAB8B, RABL3, RAD23B, RALA, RAP1B, RAP1GAP2, RAP2C, RASGRP3, RBBP6, RBM39, RBM45, RBP1, RCC1, RDH10, RDH11, REPIN1, RHOA, RHOG, RICTOR, RNF113A, RNF123, RNF139, RNF217, RNF222, RPA2, RPL11, RPL15, RPL17, RPL18, RPL18A, RPL23A, RPL3, RPL31, RPL35, RPL35A, RPL37, RPL6, RPL8, RPL9, RPLP0, RPLP1, RPLP2, RPS13, RPS14, RPS25, RPS5, RPS9, RPTOR, RRAD, RSAD2, RSL24D1, RTCB, SARS1, SC5D, SCAP, SCCPDH, SCD, SCD5, SCP2, SDHD, SDR16C5, SEC13, SEC22A, SELENOK, SELENOW, SET, SETD1A, SEZ6L2, SFN, SFPQ, SGF29, SGSM2, SH2B2, SH2D1A, SH3BGRL3, SHROOM1, SIGMAR1, SLC22A15, SLC22A5, SLC22A9, SLC25A46, SLC25A5, SLC27A1, SLC27A2, SLC27A3, SLC27A4, SLC27A5, SLC27A6, SLC2A1, SLC30A9, SLC35A2, SLC35B1, SLC38A11, SLC39A3, SLC44A3, SLC4A8, SLCO2A1, SLX4IP, SMU1, SNAP23, SNAP29, SNU13, SNX14, SOAT1, SOAT2, SOBP, SOCS2, SOD3, SOX9, SP110, SPAG7, SPART, SPAST, SPC24, SPNS1, SPOP, SPOUT1, SPP2, SPRR3, SPTLC2, SQLE, SQSTM1, SRI, SRP72, SRSF7, SSB, SSR4, SSTR4, STAM, STAP1, STAR, STARD10, STARD13, STARD3, STARD4, STARD5, STARD6, STARD7, STARD8, STARD9, STK38L, STX1A, STX5, STXBP3, SUPT20H, SVOP, SYPL1, TACC1, TADA1, TAF1, TAF2, TAGLN2, TANGO2, TAS2R4, TBC1D15, TBC1D5, TBCEL, TCP10L, TECR, TECRL, TF, THOC6, THSD7A, TIMM29, TIMM8B, TJP2, TLCD4, TLDC2, TM7SF2, TMED9, TMEM139, TMEM14B, TMEM164, TMEM208, TMEM263, TMEM39A, TMEM41B, TMT1A, TMT1B, TMTC2, TNXB, TOMM7, TOPBP1, TPCN1, TPCN2, TPPP3, TPT1, TPX2, TRAF3IP3, TRAF6, TRAPPC11, TRAPPC3, TRAPPC8, TRIM17, TRIM21, TRIM73, TRIP12, TRIR, TSNARE1, TSPAN1, TTF1, TTPAL, TUBA1B, TUBA1C, TUBB, TUBB4B, TXN, TXNRD3, U2AF1, UBA1, UBA52, UBAC2, UBALD2, UBE2D1, UBE2G2, UBE2J2, UBE3C, UBXN4, UGT1A1, UGT2B11, UQCC3, UQCRB, UQCRQ, USP13, USP15, USP22, USP31, USP33, USP8, UTP15, UXT, VANGL2, VARS1, VAT1, VAT1L, VCP, VEZT, VIM, VIRMA, VMA22, VPS11, VPS13C, VPS25, VWA2, WAPL, WASHC3, WBP11, WDR18, WDR43, WDR74, WDR75, WDR82, WIPI2, WWOX, XBP1, XDH, XPNPEP3, YKT6, YWHAQ, YWHAZ, ZC3HAV1L, ZC3HC1, ZDHHC13, ZFYVE1, ZMYND19, ZNG1C, ZW10

Column: media-1.xlsx-6_Huh7_Batch_HBSS-Symbol
Genes (1010): AAAS, AARS1, AASDHPPT, ABCA10, ABCB7, ABCF1, ABHD4, ABHD5, ACAA1, ACAA2, ACACA, ACACB, ACAD10, ACAD11, ACAD8, ACAD9, ACADL, ACADM, ACADS, ACADSB, ACADVL, ACAT1, ACAT2, ACHE, ACLY, ACOT1, ACOT11, ACOT12, ACOT13, ACOT2, ACOT4, ACOT6, ACOT7, ACOT8, ACOT9, ACOX1, ACOX2, ACOX3, ACOXL, ACP6, ACSBG1, ACSBG2, ACSF2, ACSF3, ACSL1, ACSL3, ACSL4, ACSL5, ACSL6, ACSM1, ACSM2A, ACSM2B, ACSM3, ACSM4, ACSM5, ACSS1, ACSS2, ACSS3, ACTG1, ACTR1A, ADAM30, ADIG, AFG3L2, AGBL2, AGK, AGPAT1, AGPAT2, AGPAT3, AGPAT4, AGPAT5, AHCY, AIFM2, AKAP1, AKT2, AKT3, ALDH3B2, ALDOA, ALG10, ALG3, ALG9, ALOX15, AMY1B, ANXA1, ANXA11, ANXA2, ANXA2R, ANXA7, AP2S1, AP3M2, APAF1, API5, APOA1, APOA2, APOA4, APOA5, APOB, APOBR, APOC1, APOC2, APOC3, APOC4, APOE, APOF, APOH, APOL1, APOM, APOO, APOOL, AQP7, ARF1, ARF4, ARF5, ARFGAP1, ARFGEF2, ARHGAP15, ARHGAP21, ARHGEF25, ARIH2, ARL1, ARL8A, ARMC5, ARPC3, ASB4, ASPDH, ATE1, ATG2A, ATG2B, ATP23, ATP5F1B, ATP6V0A1, ATP6V0C, ATP6V1B2, ATP6V1F, ATPAF2, AUP1, AURKB, AZGP1, BAG2, BAG3, BAG5, BARD1, BAX, BCAN, BCAP31, BCAS4, BCL2L14, BEND3, BLMH, BRD2, BRD4, BRIX1, BSCL2, BUB1B, C1RL, CACFD1, CALM1, CALR, CAPZA3, CASP14, CASQ1, CAV1, CAV2, CAVIN1, CCDC42, CCNQ, CCT3, CCT4, CD36, CDAN1, CDC42, CDC73, CDK14, CDK5RAP3, CDK7, CDS1, CEBPA, CEL, CEP97, CETP, CFL1, CHEK1, CHGA, CHKA, CHKB, CHMP4C, CHP1, CHPT1, CIDEA, CIDEB, CIDEC, CKAP4, CLCC1, CLCF1, CLDN11, CLEC6A, CLPTM1L, CMTR1, COA3, COASY, COPA, COPS3, COPS5, COX5A, COX6A1, COX7C, CPSF1, CPT1A, CPT1B, CPT1C, CRACR2A, CSK, CSNK1A1, CSTB, CTDNEP1, CTDP1, CTDSPL2, CTNNBL1, CYB5R3, CYCS, CYP19A1, CYP3A5, DAD1, DAGLA, DAGLB, DAO, DBNDD2, DCAF1, DCTN6, DDB1, DDX39B, DDX49, DDX60L, DECR1, DECR2, DEFB123, DEFB131A, DEPDC5, DGAT1, DGAT2, DGKA, DGKB, DGKD, DGKE, DGKG, DGKH, DGKI, DGKQ, DGKZ, DHCR7, DHDDS, DHPS, DHRS1, DHRS3, DHX36, DLST, DMAC1, DNAJC22, DNAJC9, DOK4, DRAM2, DRD4, DSP, DUSP7, DYNLT5, EBLN1, ECH1, ECHDC1, ECHDC2, ECHDC3, ECHS1, ECI1, ECI2, EDEM3, EEF1A1, EFCAB14, EHD1, EHHADH, EIF2B1, EIF6, ELMOD2, ELOB, ELOVL1, ELOVL2, ELOVL3, ELOVL4, ELOVL5, ELOVL6, ELOVL7, ELP1, ELP3, EMC3, EMC7, ENTR1, EP300, EPHX4, ETFA, ETFB, ETFDH, EXOC3, F2RL1, FABP1, FABP12, FABP2, FABP3, FABP4, FABP6, FABP7, FABP9, FADS1, FADS2, FADS3, FADS6, FAF2, FAM114A1, FAM177A1, FAR1, FAR2, FARS2, FARSA, FASN, FBXL2, FBXW11, FBXW7, FBXW9, FDFT1, FDPS, FDX1, FFAR1, FGF21, FIG4, FITM1, FITM2, FLVCR1, FMO4, FNTB, FOLH1, FOXA3, FOXO1, FOXRED2, G0S2, GAL3ST4, GALNT12, GAPDH, GCSH, GDF9, GDPD1, GGA3, GIMAP2, GIMAP7, GJB2, GK, GK2, GK5, GNL3L, GOLGA7, GPAT2, GPAT4, GPIHBP1, GPN2, GPR22, GPR61, GPSM2, GSPT1, GTF2F2, GTPBP6, H1-10, H2AC14, H2BC1, H4C16, HACD2, HADH, HARS2, HAUS4, HAUS8, HBG2, HCST, HIGD1C, HILPDA, HLCS, HMGCR, HMGCS1, HMGCS2, HNRNPM, HSD17B11, HSD17B12, HSD17B13, HSD17B4, HSD17B7, HSD3B7, HSDL1, HSP90AB1, HSPA4L, HSPA8, HTATIP2, IL12RB2, IL17B, IL23R, IL26, IL32, IL37, IL4R, IMPDH2, ING2, INPP5K, INSIG1, INSIG2, INTS4, INTS6, INTS6L, INTS8, INTS9, IRAK1, IRS1, JMJD4, JOSD2, JSRP1, JUP, KAT2A, KAT2B, KAT5, KAT8, KATNA1, KATNAL2, KBTBD4, KCNK15, KDELR1, KDM2A, KIAA1328, KIF16B, KLHL18, KLHL2, KLHL25, KMT2D, KPNA2, KRT3, KRTAP13-3, LAS1L, LASP1, LCAT, LCN2, LDAF1, LDHA, LDLR, LIG3, LIPA, LIPC, LIPE, LIPF, LIPG, LIPH, LIPI, LIPJ, LIPK, LIPM, LIPN, LMLN, LOXL1, LPCAT1, LPCAT2, LPCAT3, LPCAT4, LPIN1, LPIN2, LPIN3, LPL, LRBA, LRFN3, LRRC28, LSM12, LSR, LSS, LYZ, LYZL4, MAD2L1, MAGEA4, MAGEC2, MAK16, MANEAL, MAP1B, MAPK1IP1L, MAPKAP1, MARCHF6, MARS2, MASTL, MAT2A, MATN1, MBOAT1, MBOAT2, MBOAT4, MBOAT7, MBTPS1, MBTPS2, MCAT, MECR, MED1, MED17, METTL17, METTL21A, METTL9, MFAP1, MFN2, MGLL, MICAL2, MIEF1, MIX23, MLX, MLXIP, MLYCD, MMUT, MOB4, MOGAT1, MOGAT2, MOGAT3, MPC1, MPC2, MRPL39, MRPL58, MRPS11, MSL1, MSL2, MT1A, MTERF1, MTPAP, MTTP, MVD, MVK, MYH1, MYL12A, MYO9B, NAA30, NAA40, NAPA, NBAS, NBPF3, NCBP1, NCEH1, NCKAP1, NDE1, NDN, NDST4, NDUFA7, NDUFAF7, NDUFB10, NDUFB6, NDUFC2, NFATC2IP, NFKBID, NFYB, NGB, NGLY1, NHP2, NLE1, NLRC5, NOP58, NPC1, NPC1L1, NPC2, NPIPA7, NPIPA8, NPIPB3, NRAS, NSDHL, NSUN4, NUBP1, NUP153, NUP155, NUP88, NUS1, OARD1, OLAH, OPA1, OPA3, OR13C2, OR4A47, OR51F1, OR7G2, OSBP2, OSBPL5, OXA1L, OXR1, OXSM, P4HTM, PARD6B, PARK7, PARVG, PC, PCCA, PCCB, PCDHA1, PCTP, PCYT1A, PCYT1B, PCYT2, PDCD7, PDHA1, PDHB, PDK2, PDSS2, PECR, PEX13, PHB2, PHF13, PITPNB, PKMYT1, PLA1A, PLA2G10, PLA2G12A, PLA2G12B, PLA2G15, PLA2G1B, PLA2G2A, PLA2G2C, PLA2G2D, PLA2G2E, PLA2G2F, PLA2G3, PLA2G4A, PLA2G4B, PLA2G4C, PLA2G4D, PLA2G4E, PLA2G4F, PLA2G5, PLA2G6, PLA2G7, PLAAT3, PLB1, PLCB1, PLCB2, PLCB3, PLCB4, PLCD1, PLCD3, PLCD4, PLCE1, PLCG1, PLCG2, PLCH1, PLCH2, PLCL1, PLCL2, PLCXD1, PLCXD2, PLCXD3, PLCZ1, PLD1, PLD2, PLD3, PLD4, PLD5, PLD6, PLIN1, PLIN2, PLIN3, PLIN4, PLIN5, PLK4, PLPPR5, PLTP, PMM2, PNLIPRP1, PNLIPRP2, PNLIPRP3, PNO1, PNPLA1, PNPLA2, PNPLA3, PNPLA5, PNPLA7, PNPLA8, POLE2, POLG2, POLR1A, POLR1B, POLR1G, POLR2F, POLR2L, POLR3C, POP4, PPARA, PPARD, PPARG, PPID, PPIL2, PPP1CA, PPP6C, PPWD1, PRDM10, PRDX1, PRDX2, PRKDC, PRPF19, PRPF40A, PRPS1, PRR11, PRR14, PRR16, PSMA1, PSMA5, PSMA7, PSMB3, PSMB4, PSMB5, PSMC4, PSMC6, PSMD12, PSMD4, PSMD6, PSMD9, PSMG1, PTCH2, PTGFRN, PTGS2, PTK6, PTPA, PTPN23, PWP2, RAB10, RAB11A, RAB11B, RAB12, RAB13, RAB14, RAB15, RAB18, RAB1A, RAB1B, RAB21, RAB27A, RAB2A, RAB2B, RAB32, RAB33B, RAB34, RAB39A, RAB3B, RAB3D, RAB3GAP1, RAB3GAP2, RAB42, RAB43, RAB5A, RAB5B, RAB5C, RAB6A, RAB6B, RAB7A, RAB8A, RAB8B, RABL3, RAD23B, RALA, RAP1B, RAP1GAP2, RAP2C, RASGRP3, RBBP6, RBM39, RBM45, RBP1, RCC1, RDH10, RDH11, REPIN1, RHOA, RHOG, RICTOR, RNF113A, RNF123, RNF139, RNF217, RNF222, RPA2, RPL11, RPL15, RPL17, RPL18, RPL18A, RPL23A, RPL3, RPL31, RPL35, RPL35A, RPL37, RPL6, RPL8, RPL9, RPLP0, RPLP1, RPLP2, RPS13, RPS14, RPS25, RPS5, RPS9, RPTOR, RRAD, RSAD2, RSL24D1, RTCB, SC5D, SCAP, SCCPDH, SCD, SCD5, SCP2, SDHD, SDR16C5, SEC13, SEC22A, SELENOK, SELENOW, SET, SETD1A, SEZ6L2, SFN, SFPQ, SGF29, SGSM2, SH2B2, SH2D1A, SH3BGRL3, SHROOM1, SIGMAR1, SLC22A15, SLC22A5, SLC22A9, SLC25A46, SLC25A5, SLC27A1, SLC27A2, SLC27A3, SLC27A4, SLC27A5, SLC27A6, SLC2A1, SLC30A9, SLC35A2, SLC35B1, SLC38A11, SLC39A3, SLC44A3, SLC4A8, SLCO2A1, SLX4IP, SMU1, SNAP23, SNAP29, SNU13, SNX14, SOAT1, SOAT2, SOBP, SOCS2, SOD3, SOX9, SP110, SPAG7, SPART, SPAST, SPC24, SPNS1, SPOP, SPP2, SPRR3, SPTLC2, SQLE, SQSTM1, SRI, SRP72, SRSF7, SSB, SSR4, SSTR4, STAM, STAP1, STAR, STARD10, STARD13, STARD3, STARD4, STARD5, STARD6, STARD7, STARD8, STARD9, STK38L, STX1A, STX5, STXBP3, SUPT20H, SVOP, SYPL1, TACC1, TADA1, TAF1, TAF2, TAGLN2, TANGO2, TAS2R4, TBC1D15, TBC1D5, TBCEL, TCP10L, TECR, TECRL, TF, THOC6, THSD7A, TIMM23, TIMM8B, TJP2, TLCD4, TLDC2, TM7SF2, TMED9, TMEM139, TMEM14B, TMEM164, TMEM208, TMEM39A, TMEM41B, TMT1A, TMT1B, TMTC2, TNXB, TOMM7, TOPBP1, TPCN1, TPCN2, TPPP3, TPT1, TPX2, TRAF3IP3, TRAF6, TRAPPC11, TRAPPC3, TRAPPC8, TRIM17, TRIM21, TRIM73, TRIP12, TSNARE1, TSPAN1, TSPAN7, TTF1, TTPAL, TUBA1B, TUBA1C, TUBB, TUBB4B, TXN, TXNRD3, U2AF1, UBA1, UBA52, UBAC2, UBALD2, UBE2D1, UBE2G2, UBE2J2, UBE3C, UBXN4, UGT1A8, UGT2B11, UQCRB, UQCRQ, USP13, USP15, USP22, USP31, USP33, USP8, UTP15, UXT, VANGL2, VARS1, VAT1, VAT1L, VCP, VEZT, VIM, VIRMA, VMA22, VPS11, VPS13C, VPS25, VWA2, WAPL, WASHC3, WBP11, WDR18, WDR43, WDR74, WDR75, WDR82, WIPI2, WWOX, XBP1, XDH, XPNPEP3, YKT6, YWHAQ, YWHAZ, ZC3HAV1L, ZC3HC1, ZDHHC13, ZFYVE1, ZMYND19, ZW10

Column: media-1.xlsx-7_Huh7_Batch_SerumStarve-GeneID
Genes (1015): AAAS, AARS1, AASDHPPT, ABCA10, ABCB7, ABCD3, ABCF1, ABHD16A, ABHD4, ABHD5, ACAA1, ACAA2, ACACB, ACAD10, ACAD11, ACAD8, ACAD9, ACADL, ACADM, ACADS, ACADSB, ACADVL, ACAT1, ACAT2, ACER1, ACHE, ACLY, ACOT1, ACOT11, ACOT12, ACOT13, ACOT2, ACOT4, ACOT6, ACOT7, ACOT8, ACOT9, ACOX1, ACOX2, ACOX3, ACOXL, ACP6, ACSBG1, ACSBG2, ACSF2, ACSF3, ACSL1, ACSL3, ACSL4, ACSL5, ACSL6, ACSM1, ACSM2A, ACSM2B, ACSM3, ACSM4, ACSM5, ACSS1, ACSS2, ACSS3, ACTG1, ACTR1A, ADAM30, ADIG, AFG3L2, AGK, AGPAT1, AGPAT2, AGPAT3, AGPAT4, AGPAT5, AHCY, AIFM2, AKAP1, AKT3, ALB, ALDH3B2, ALDOA, ALG10, ALG11, ALOX15, AMY1B, ANXA11, ANXA2, ANXA2R, ANXA7, AP3M2, API5, APOA1, APOA2, APOA4, APOA5, APOB, APOBR, APOC1, APOC2, APOC3, APOC4, APOE, APOF, APOH, APOL1, APOM, APOO, APOOL, AQP7, ARF1, ARF4, ARF5, ARFGAP1, ARFGEF2, ARHGAP15, ARHGAP21, ARHGEF25, ARIH2, ARL1, ARL4D, ARL8A, ARMC5, ARMH1, ARPC3, ASB4, ASPDH, ATE1, ATG2A, ATG2B, ATP5F1B, ATP6V0C, ATP6V1B2, ATP6V1F, AUP1, AURKB, BAG2, BAG3, BAG5, BAMBI, BAX, BCAN, BCAP31, BCAS4, BEND3, BRD2, BRD4, BRIX1, BSCL2, BUB1B, C11orf96, C18orf21, C18orf32, C7, CACFD1, CALM1, CALR, CAPZA3, CASP14, CASQ1, CAV1, CAV2, CCDC28B, CCDC32, CCDC42, CCT3, CCT4, CD8B, CDAN1, CDC42, CDC73, CDK14, CDK5RAP3, CDK7, CDS1, CEBPA, CEL, CEP97, CETP, CFL1, CHEK1, CHGA, CHKA, CHKB, CHP1, CHPT1, CHST1, CIDEA, CIDEB, CIDEC, CKAP4, CLCC1, CLCF1, CLDN11, CLPTM1L, CMTR1, COASY, COL3A1, COPA, COPS3, COPS5, COX15, COX5A, COX6A1, COX7C, CPSF1, CPT1A, CPT1B, CPT1C, CRACR2A, CSK, CSNK1A1, CSTB, CTAGE1, CTDNEP1, CTDP1, CTDSPL2, CTNNBL1, CYB5R3, CYCS, CYP19A1, CYP3A5, DAD1, DAGLA, DAGLB, DBNDD2, DBR1, DCAF1, DCLRE1B, DCTN6, DDB1, DDI2, DDX39B, DDX49, DDX60L, DECR1, DECR2, DEFB123, DEFB131A, DEPDC5, DGAT1, DGAT2, DGKA, DGKB, DGKD, DGKE, DGKG, DGKH, DGKI, DGKQ, DGKZ, DHCR7, DHDDS, DHPS, DHRS1, DHRS3, DLST, DMAC1, DNAJC22, DNAJC9, DNASE2B, DOHH, DOK4, DRAM2, DRD4, DSP, DUSP7, DYNLT5, EBLN1, ECH1, ECHDC1, ECHDC2, ECHDC3, ECHS1, ECI1, ECI2, EDEM3, EEA1, EEF1A1, EFL1, EHD1, EHHADH, EIF2B1, EIF6, ELMOD2, ELOB, ELOVL1, ELOVL2, ELOVL3, ELOVL4, ELOVL5, ELOVL6, ELOVL7, ELP1, ELP3, EMC3, EMC7, ENTR1, EP300, EPHX4, ETFA, ETFB, ETFDH, EXOC3, F2RL1, FAAH, FABP1, FABP12, FABP2, FABP3, FABP4, FABP5, FABP6, FABP7, FABP9, FADS1, FADS2, FADS3, FADS6, FAF2, FAM114A1, FAM177A1, FAR1, FAR2, FARS2, FARSA, FASN, FBXL2, FBXO16, FBXW7, FBXW9, FDFT1, FDPS, FDX1, FFAR1, FGF21, FIG4, FITM1, FITM2, FMO4, FNTB, FOLH1, FOXO1, FOXRED2, G0S2, GALNT12, GAPDH, GATD3, GCC1, GDF9, GDPD1, GGA3, GIMAP2, GIMAP7, GJB2, GK, GK2, GK5, GMEB1, GNL3L, GOLGA7, GPAA1, GPAT2, GPAT3, GPAT4, GPN2, GPR22, GPSM2, GPX6, GSPT1, GTF2F2, GTPBP6, H1-10, H2BC1, H2BC4, H4C16, HACD2, HADH, HARS2, HAUS4, HAUS8, HBG2, HIGD1C, HILPDA, HLCS, HMGCR, HMGCS1, HMGCS2, HSD17B11, HSD17B12, HSD17B13, HSD17B4, HSD17B7, HSD3B7, HSDL1, HSP90AB1, HSPA4L, HSPA8, HTATIP2, HYI, ICOSLG, IFTAP, IL12RB2, IL17B, IL23R, IL26, IL32, IL37, IL4R, IMPDH2, ING2, INSIG2, INTS15, INTS4, INTS6, INTS6L, INTS8, INTS9, IRAK1, JMJD4, JOSD2, JSRP1, JUP, KAT2B, KAT5, KATNA1, KATNAL2, KDELR1, KDM2A, KIAA1328, KIF16B, KLHL18, KLHL2, KLHL25, KMT2D, KRT3, KRTAP13-3, LAS1L, LASP1, LCAT, LCN2, LDAF1, LDAH, LDHA, LDLR, LIG3, LIPA, LIPC, LIPE, LIPF, LIPG, LIPH, LIPI, LIPJ, LIPK, LIPM, LIPN, LMLN, LORICRIN, LOXL1, LPCAT1, LPCAT2, LPCAT3, LPCAT4, LPIN1, LPIN2, LPIN3, LPL, LRBA, LRRC28, LSM12, LSR, LSS, LYZ, LYZL4, MAD2L1, MAGEA4, MAGEC2, MAIP1, MAK16, MAP1B, MAPK1IP1L, MAPKAP1, MARCHF6, MARS2, MASTL, MAT2A, MATN1, MBD3L3, MBOAT1, MBOAT2, MBOAT4, MBOAT7, MBTPS1, MBTPS2, MCAT, MECR, MED1, MED17, METTL17, METTL21A, METTL9, MFAP1, MFN2, MGLL, MICAL2, MICOS13, MIEF1, MIPEP, MIX23, MLX, MLXIP, MLYCD, MMUT, MOB4, MOGAT1, MOGAT2, MOGAT3, MPC1, MPC2, MRPL39, MRPL58, MRPS11, MSL1, MT1A, MTERF1, MTG2, MTNAP1, MTPAP, MTRFR, MTTP, MVD, MVK, MYH1, MYL12A, MYO9B, NAA40, NANP, NAPA, NBAS, NBPF3, NCBP1, NCEH1, NCKAP1, NDE1, NDN, NDST4, NDUFAF7, NDUFB10, NDUFB6, NDUFC2, NDUFV2, NFATC2IP, NFKBID, NGB, NHP2, NLE1, NLRC5, NOP58, NPC1, NPC1L1, NPC2, NPIPA8, NPIPA9, NRAS, NSDHL, NSUN4, NUP153, NUP155, NUP88, NUS1, OARD1, OLAH, OLFML3, OPA1, OPA3, OR7G2, OSBP2, OSBPL5, OXA1L, OXR1, OXSM, PARD6B, PARK7, PARVG, PC, PCCA, PCCB, PCDH17, PCDHA1, PCTP, PCYT1A, PCYT1B, PCYT2, PDCD7, PDSS1, PDSS2, PECR, PEX13, PHB2, PHF13, PITPNB, PKMYT1, PLA1A, PLA2G10, PLA2G12A, PLA2G12B, PLA2G15, PLA2G1B, PLA2G2A, PLA2G2C, PLA2G2D, PLA2G2E, PLA2G2F, PLA2G3, PLA2G4A, PLA2G4B, PLA2G4C, PLA2G4D, PLA2G4E, PLA2G4F, PLA2G5, PLA2G6, PLA2G7, PLAAT2, PLAAT3, PLB1, PLCB1, PLCB2, PLCB3, PLCB4, PLCD1, PLCD3, PLCD4, PLCE1, PLCG1, PLCG2, PLCH1, PLCH2, PLCL1, PLCL2, PLCXD1, PLCXD2, PLCXD3, PLCZ1, PLD1, PLD2, PLD3, PLD4, PLD5, PLD6, PLIN1, PLIN2, PLIN3, PLIN4, PLIN5, PLK4, PLPPR5, PLTP, PNLIPRP1, PNLIPRP3, PNO1, PNPLA1, PNPLA2, PNPLA3, PNPLA5, PNPLA7, PNPLA8, POLE2, POLG2, POLR1A, POLR1B, POLR1G, POLR2F, POLR2H, POLR2L, POLR3C, POP4, PPARA, PPARD, PPARG, PPIA, PPID, PPIL2, PPP1CA, PPP6C, PPWD1, PRDM10, PRDX1, PRDX2, PRKDC, PROK2, PROKR2, PRPF19, PRR11, PRR16, PSMA5, PSMA7, PSMB4, PSMB5, PSMB6, PSMC6, PSMD12, PSMD4, PSMD6, PSMD9, PSMG1, PTCH2, PTGFRN, PTGS2, PTK6, PTPA, PTPN23, PWP2, RAB10, RAB11A, RAB11B, RAB12, RAB13, RAB14, RAB15, RAB18, RAB1A, RAB1B, RAB21, RAB27A, RAB2A, RAB2B, RAB32, RAB33B, RAB34, RAB39A, RAB3B, RAB3D, RAB3GAP1, RAB3GAP2, RAB42, RAB43, RAB5A, RAB5B, RAB5C, RAB6A, RAB6B, RAB6C, RAB7A, RAB8A, RAB8B, RABL3, RAD23B, RALA, RAP1B, RAP1GAP2, RAP2C, RASGRP3, RBBP6, RBM39, RBP1, RCC1, RDH10, RDH11, REPIN1, RER1, RHOA, RHOG, RHOJ, RICTOR, RIGI, RNF103, RNF123, RNF139, RNF217, RNF222, RPA2, RPL11, RPL15, RPL17, RPL18, RPL18A, RPL23A, RPL3, RPL31, RPL35, RPL35A, RPL37, RPL6, RPL8, RPL9, RPLP0, RPLP1, RPLP2, RPS13, RPS14, RPS25, RPS9, RPTOR, RSAD2, RSL24D1, RSRC2, RTCB, SAMD9L, SARS1, SBSPON, SC5D, SCAP, SCCPDH, SCD, SCD5, SCP2, SDHB, SDR16C5, SEC13, SEC22A, SELENOK, SELENOW, SERINC3, SET, SETD1A, SEZ6L2, SFN, SFPQ, SGF29, SH2D1A, SH3BGRL3, SH3GLB2, SHMT2, SHROOM1, SIGMAR1, SLC22A15, SLC22A5, SLC25A46, SLC25A5, SLC25A52, SLC27A1, SLC27A2, SLC27A3, SLC27A4, SLC27A5, SLC27A6, SLC35B1, SLC35B2, SLC38A11, SLC39A3, SLC39A7, SLC4A8, SLC6A9, SLCO2A1, SLX4IP, SMPD1, SMU1, SNAP23, SNAP29, SNU13, SNX14, SOAT1, SOAT2, SOBP, SOCS2, SOD3, SOX9, SP110, SPAG7, SPART, SPAST, SPC24, SPNS1, SPOUT1, SPP2, SPRR3, SPTLC2, SQLE, SQSTM1, SREBF2, SRI, SRP72, SRSF7, SSB, SSR4, SSTR4, STAM, STAP1, STAR, STARD10, STARD13, STARD3, STARD4, STARD5, STARD6, STARD7, STARD8, STARD9, STK38L, STX1A, STXBP3, SUPT20H, SVOP, SYCP1, SYPL1, SYS1, TACC1, TADA1, TAF1, TAF2, TAGLN2, TANGO2, TAS2R4, TBC1D15, TBC1D25, TBC1D5, TCP10L, TECR, TECRL, TF, THOC6, THSD7A, TIFA, TIMM8B, TJP2, TLCD4, TLDC2, TM6SF2, TM7SF2, TMED9, TMEM114, TMEM139, TMEM14B, TMEM263, TMEM39A, TMEM41B, TMT1A, TMT1B, TMTC2, TNXB, TOMM7, TOPBP1, TPCN1, TPCN2, TPPP3, TPT1, TPX2, TRAF3IP3, TRAF6, TRAPPC3, TRAPPC8, TRIM17, TRIM21, TRIM73, TRIP12, TRIR, TSNARE1, TSPAN1, TTF1, TTI1, TTPAL, TUBA1B, TUBA1C, TUBB, TUBB4B, TXN, TXNDC16, TXNRD3, U2AF1, UBA1, UBA52, UBAC2, UBALD2, UBE2B, UBE2D1, UBE2E1, UBE2G2, UBE2J2, UBE3C, UBR3, UBXN4, UGT1A1, UGT2B11, UNC93B1, UQCC3, UQCRB, UQCRQ, USP13, USP15, USP33, USP8, UTP15, UXT, VANGL2, VARS1, VAT1, VAT1L, VCP, VIM, VIRMA, VPS11, VPS13C, VPS25, VWA2, WAPL, WASHC3, WBP11, WDR43, WDR74, WDR75, WDR82, WIPI2, WWOX, XBP1, XDH, XPNPEP3, YIF1A, YKT6, YWHAQ, YWHAZ, ZC3HAV1, ZC3HAV1L, ZDHHC13, ZFYVE1, ZMYND19, ZNG1C, ZW10
